Paper: PMC3738494
Source: Rummagene, which extracts columns of genes from supplementary tables. Genes are given as human symbols even where the study used another organism, and not in the table's order.

Column: ppat.1003514.s002.docx-0-Gene_Symbol
Caption: **Table S1 in Text S2**  Supporting tables. Table S1 – 358 Top 2.5% inhibitory and enhancing genes. Table S2 – Overlap of primary hit list with RNAi screens in other viruses. Table S3 – HFs identified by Y2H. Table S4 – Known interactors of HSV-1. Table S5 – Overlap between HSV-1 siRNA and Y2H screens. Table S6 –Validation of primary screen phenotypes by siRNA SMARTpool deconvolution and quantitative RT-PCR. Table S7 – Specificity of identified HFs to HSV-1 replication. Table S8 – Functional and pathway analysis of siRNA HFs. Table S9 – Primers and probes for qPCR assays.(DOCX)  Click here for additional data file
Genes (343): DNAJA4, POLR2G, DVL1, SRSF7, CANX, NUP98, STAM2, RAB20, ATRX, NCOA4, RPS5, DLGAP1, ALB, PTTG2, FUCA2, SMARCA5, PLRG1, SRSF3, APOBEC3F, CCT8, HMX1, GSDME, PELP1, CDH20, CDY2A, ING2, CCL3L1, RAC1, CDC5L, PDLIM5, TADA2A, CASP10, PLEKHA1, MYL4, CCL14, NTSR1, MTF2, NECTIN1, ALCAM, RASGRP3, PDE6B, BAP1, PDE4C, NOLC1, FUBP1, GPR156, MED14, RAD50, CLCNKB, FGFRL1, CSE1L, CCNB3, STAT3, BCAS2, LOX, FN3KRP, P2RX2, FER, RAPSN, HGFAC, OLAH, FBXL6, SYMPK, CSRNP1, IFNAR1, GPS1, CBX5, FAIM, RPS21, ARFGAP1, NUMA1, SIAH1, DRG2, PPP4R2, KIF2A, QDPR, UBL4A, NSD3, MED24, MED23, ARFGEF1, SF3A1, DLX5, PPP1R10, RBKS, LSR, CBFA2T2, PRPF8, KCNF1, CEACAM7, TBCA, NUCKS1, RPL10, G3BP1, DRC4, SON, SOCS4, TH, C6, TAS2R14, ASPM, ERCC3, CD82, PNRC2, CCT7, MYO5A, MED8, RBL1, DAXX, NRGN, HNRNPUL1, PIGR, COPB2, SLC12A3, CDKN2A, SLC26A3, SUPT5H, DCLRE1A, MED7, SRSF2, STK11, MIOX, CRYBB1, KRT12, CDC26, LYZ, OR1D5, PRDX2, UBE2R2, CAPS, ZBTB7A, LGR6, NTF3, DNTTIP1, HLA-G, SF3A3, SHBG, PES1, BIRC5, SH3BP5, HMGN1, HAVCR1, TAL1, LMNA, TAF4, TCF7L2, UTP20, BAD, GLIPR1, PRPF31, JARID2, AXIN2, SLC6A4, AGTRAP, APBB3, CSK, GRK4, RAPGEFL1, UBL3, ENAM, MC2R, PHOX2A, MYL3, EIF3B, MLF2, UBE3C, POLR2A, PTPN5, DOK5, DLGAP5, KMT5A, SVIL, SPINT2, TGM1, XAF1, PLA2G1B, PHF1, NPFFR1, EVI2B, RAB3A, PRSS2, GMEB1, MAP4K4, KRT10, SNU13, RRM1, STK17A, PCDHB14, PDE6G, CLCA2, RPS2, EIF3C, MED6, PPP4R4, SART1, DUX3, TNFSF8, IK, SKIL, ALKBH3, PSMD2, VPS72, CAPN2, LIPC, HOXC9, CGA, ERH, HTRA1, HSP90AA1, EPB42, HOXD4, EFNA4, UCP1, TSPAN32, XPO1, SLC8A1, NDE1, HCFC1, TOP3B, MST1R, DYNC1H1, ICAM5, H1-0, CLTB, CAPZA2, PPP2R2C, FCER2, PSPH, MMP7, MSH4, PCOLCE, ARL4A, SFPQ, BHMT, PON3, PSMD5, LOXL3, RUNX2, DRG1, TBX21, CCN1, CTF1, USP20, SULF2, CCL1, PLG, ZFP64, RB1CC1, ARL5A, GALK2, NR3C2, H2BC21, FBXO9, RYBP, GTF3C1, PTS, CEBPB, TRIP10, E2F6, CACNA1A, DDB1, PAFAH1B1, MECR, SERF1A, POLR2D, FOXA1, SRMS, COL4A1, PTPN14, GRAP2, MED26, CORT, RPS9, SERPINF2, CFC1, ALAS2, DYSF, FKBP4, MYCL, RAN, ALDH9A1, TRO, MED21, RECK, POLR3D, CDH18, ARHGDIB, COL4A6, RUNX3, OAS1, POLR2B, TULP2, ALPL, SPTA1, FH, CFL1, SOX4, CR2, DBP, ARNT, CACNA2D1, GCKR, PCDH8, LTBR, CAP1, LTBP3, GP5, UBA52, CSDE1, BAIAP2, SLBP, TRAF1, HERC6, KIR3DL3, NKX2-8, EXT2, CNTF, KCNJ11, CD53, HGF, LMO7, SAA1, ADAMTS10, THBS3, HR, CD180, GABRR1, MYF6, NDN, NF2, USP19, HOXA10, NELFA, VPS52, LMTK3, RPL5, GABRB1, ANAPC4, ARHGEF15, HRK, FGF3, MOAP1, BCL10

Column: ppat.1003514.s002.docx-1-Symbol
Genes (49): SF3A1, INTS6, RB1CC1, CSE1L, HRK, MED14, NF2, PTS, BAIAP2, PSMD2, DVL1, PRPF31, KCNJ11, MAP4K4, CCNB3, NTSR1, SULF2, DYNC1I1, PHF1, ALKBH3, MED8, RPS5, DYNC1H1, SNU13, NUP98, IK, DYSF, SRSF2, POLR2A, MST1R, TBX21, ERCC3, COPB2, SYMPK, TGM1, MED26, RAN, XPO1, CACNA1A, RAC1, PRPF8, UBA52, SON, EIF3C, FH, MED6, MED7, USP20, SART1

Column: ppat.1003514.s002.docx-2-STAT3
Genes (5): PRPF8, AGTRAP, HSP90AA1, HMX1, TOP3B

Column: ppat.1003514.s002.docx-3-Cellular_Geneb
Genes (251): CREB3L1, CCNDBP1, EIF5A, HMGCL, NUSAP1, CCNK, CCL21, MRS2, ARAF, CPSF4, BOLL, ACTA2, RHEB, ANKRD39, NUDT3, CYTH3, PDCD10, TRAF4, GLYR1, SAT1, PIGX, PSMC3, CCDC89, WTAP, TRAF2, IFITM1, RPS12, MKRN2, IHO1, SNRPE, IRF1, LDLRAP1, CREBL2, UBE2V1, CTBP2, IFIT1, WWP2, TRAF6, DPPA2, U2AF1, FRS3, LHX8, PLSCR1, ATP5PF, ELAVL2, HGF, NDUFV3, ATP6V1F, HGS, DNAJC16, SLC16A10, MTUS2, GOLGA2, IKZF3, CEP70, ARL1, NCOA5, OPRM1, TRAIP, HAUS6, CTBP1, CDH19, NR2C1, EWSR1, GKAP1, CRYAB, ZC3H12A, MRPS27, NME1, MAGEA6, OSTF1, ELAVL3, IL17RA, HMGN1, STX11, JTB, PLEK, CBR1, FA2H, RPS14, GKN1, DPY30, ZBED1, COMMD4, CBR3, MED25, PNMA1, CCL18, PLIN2, CLEC2B, SH3GL2, GJA5, CCL19, VASH1, EIF4ENIF1, C1orf94, ZNF446, ING5, OLAH, SERPINF1, DYNLT3, KCTD4, SF3B4, RBP5, SAA1, SPEF1, MRAS, ZC4H2, CCDC33, DYNLL1, PRPF38B, KRT33B, MLLT6, MDFI, L3MBTL3, SPINK6, TSPYL1, FGFBP1, NUP35, SESTD1, PIMREG, S100A7, CDYL2, CALCOCO2, DEDD2, GOPC, FOS, PFKM, TMEM254, KRT6B, CENPQ, RALYL, OSTC, PGF, ZDHHC7, MAP2K1, RAD51, TPSAB1, PLA2G2A, TMEM182, FOLR1, EFCAB12, SNX15, ATP5MJ, SH3KBP1, LZTS2, IKBKG, PPP3CC, DEFB1, THAP1, EXT1, PREPL, FATE1, VPS37B, ASGR2, TSR2, RAB20, ELK1, RBCK1, PIK3R2, S100A16, ZNF626, RDH11, TMEM263, HBG2, TNFAIP6, POU2AF1, DYNLL2, CSRNP1, RBM45, DPPA4, ZNF24, RPS17, DRAM1, ATP6V1C2, GABRA3, TOMM5, GUK1, NAPA, UBE2L6, SCG5, TSPO, KRTAP4-12, SSNA1, AHCYL1, GMPPA, SCNM1, ZSCAN21, RPS28, IFI27L1, BEND5, SS18L1, TSC22D4, HINT2, C9orf85, RPL28, GYPB, PIM2, DNAJA3, GP9, KAT7, SYNJ2BP, MRPL24, EIF3K, USHBP1, PRR22, MEIS2, FAM107A, MCRS1, USP15, TMEM115, ORM2, PACC1, INSIG1, GNA11, HK2, SRP9, HPGDS, HNRNPUL1, CCDC172, KDM1A, HSPBP1, GNG7, TMEM167A, NONO, PCNP, ZC2HC1A, CTSD, SPEG, EEF1G, WBP11, CDR2, MAGEA1, UNC119, KCNE3, ZNF496, DIPK1A, CSK, POLR1D, NFE2, EDNRA, TNFSF14, TCEAL8, RAB6B, TRIP6, SPIN3, ARLN, PRDM14, HOXA10, PCDHGC5, BIRC5

Column: ppat.1003514.s002.docx-4-Symbol
Genes (126): ZNF148, RPL11, CDK8, RPS9, NME1, RECK, TAF4, WWP2, DYNLT3, PRPF8, HDLBP, PLEK, MYO5A, HSP90AA1, SMARCA5, CSE1L, MED27, PIK3R2, TERT, TSC22D4, GTF2A1, BAD, HTRA1, GUK1, RUNX3, KPNA1, FCER2, USF2, PTPN6, ECH1, RAD51, TRAF2, SRSF2, STX11, NUMA1, DNAJA3, CR2, RBL1, KCNAB2, HNRNPK, OPTN, DYNLL1, GTF3C1, NECTIN2, MED14, TFAM, MED8, STAT3, LDOC1, CTBP1, RAC1, SRSF3, TRAF6, H1-0, CDKN2A, RPS17, FGR, CANX, TUBA1B, FOS, RBCK1, DAXX, MED25, TMEM98, MED23, CEBPB, XPO1, MED26, POLR2A, IKBKG, CBR3, RAD50, FATE1, SFPQ, BIRC5, KIF2A, RPS16, TSPO, CSK, MED21, CDR2, PLSCR1, CREBZF, ING5, MDFI, SP1, IDE, SRSF7, H2BC21, RPS19, CBX5, RPL13A, NFKB2, PSMD2, PSMB6, LRPPRC, SH3KBP1, IRF1, ANXA2, CCL19, MLF2, TRAF1, LZTS2, RPS2, HCFC1, PNMA1, PDE6G, RPL10, KHDRBS1, EIF3B, MED6, RPL5, MED7, SMARCC1, CPSF4, NONO, HLA-G, LMNA, UNC119, CASP8, KAT7, MCRS1, SIAH1, MED24, CCR4, NEDD4

Column: ppat.1003514.s002.docx-5-Symbol
Genes (10): HOXA10, CSRNP1, HGF, RAB20, HMGN1, SAA1, HNRNPUL1, BIRC5, OLAH, CSK

Column: ppat.1003514.s002.docx-6-GENE_SYMBOL
Genes (52): RALA, TOP1, SEPTIN5, RAB6A, DYNC1H1, ITGA6, MED23, UBE2N, UBE2E1, UBE2D3, RAB6B, PSMB6, MED14, CBX4, HOXC5, IFITM1, TOP2A, HOXA5, DYNC1LI2, TOPBP1, ITGB2, GTF3C2, MED7, DYNC1I2, SMURF1, ITGA2, STX2, MED6, NR4A2, MYRIP, SMURF2, UBE2E2, MED8, UBE2D1, UBE2D4, UBE2L3, UBE2V1, RAB10, RALGPS2, NECTIN2, UBE2I, ITGB3, RALB, RAB26, NECTIN1, RAB13, GTF2A1, IFITM2, NR1H2, MED4, SCAMP1, ITGAV

Column: ppat.1003514.s002.docx-7-PSMD4
Genes (7): PLSCR3, PLSCR1, N4BP2, XPO1, ANXA1, MRC2, GET1

Column: ppat.1003514.s002.docx-8-GENE_SYMBOL
Genes (72): RAB6A, TOPBP1, RAB13, ITGA2, RAB6B, IFITM3, UBE2E3, NR1H2, DYNC1I2, UBE2D1, ANXA1, NECTIN2, UBE2D4, UBE2I, RAB10, NR4A2, ITGAV, N4BP2, MED7, ITGB2, MED6, SCAMP3, GTF2A1, MRC2, UBE2V1, UBE2L3, MED14, TOP2A, IFITM1, MYRIP, PSMB6, CBX4, STX2, ITGA6, NR4A1, HOXA10, MED23, RAB26, TOP1, UBE2D3, IFITM2, SMURF1, CBX5, UBE2E2, XPO1, PLSCR3, RALB, MED4, PLSCR1, GTF3C1, SEPTIN5, NECTIN1, HOXA5, SCAMP1, UBE2N, NR3C2, UBE2D2, UBE2E1, PSMD5, MED8, SMURF2, DYNC1LI2, RALGPS2, VAMP8, TOP3B, RALA, GTF3C2, GET1, HOXC5, PSMD4, ITGB3, DYNC1H1

Column: ppat.1003514.s002.docx-10-Gene_Symbol
Genes (70): NR1H2, IL10, AHCYL1, HOXA10, GTF3C2, ITGB2, RAB13, UBE2D4, GTF3C1, NECTIN1, TOPBP1, NECTIN2, MED8, DYNC1I2, UBE2D3, ITGA6, CSNK1G1, CBX4, IRF1, PSMD4, UBE2D1, CBX5, IL6, MED23, UBE2V1, GTF2A1, RAB26, VAMP8, ITGB3, PTPRJ, GAB1, SCAMP3, UBE2N, PSMB6, UBE2D2, IL5, IRF7, ITGA2, TOP3B, PSMD5, UBE2E3, ITGAV, CTBP2, SUMO1, RAB10, SRC, TOP2A, UBE2L3, CSNK2A2, DYNC1H1, HOXA5, CTBP1, DYNC1LI2, PI4KA, UBE2E1, IRF3, UBE2I, MED25, IL4, NR3C2, MED14, HOXC5, CXCL8, IL2, UBE2E2, RAB6A, GAB2, STX2, NR4A2, PLCG1
